Paper: PMC9271306
Source: Rummagene, which extracts columns of genes from supplementary tables. Genes are given as human symbols even where the study used another organism, and not in the table's order.

Column: aging-14-204134-s003.xlsx-Supplementary_Table_4-Supplementary_Table_4_The_detailed_information_of_the_immunotherapeutic_response_related_DEGs
Caption: downregulated were identified by comparing responders and non-responders in the anti-PD-L1 cohort (Figure 2A, **Supplementary Table 4**)
Genes (1195): A1BG, A1CF, AADACL3, AARD, ABCC2, ABCG2, ABCG5, ABCG8, ABRA, ACE2, ACKR5, ACMSD, ACOD1, ACOT12, ACP4, ACSM2A, ACSM2B, ACSM4, ACTL6B, ACTN2, ACTN3, ADAD2, ADAM18, ADAM2, ADAM7, ADAMTS18, ADCYAP1R1, ADGRA1, ADH1A, ADH1B, ADH7, AFM, AFP, AGTR2, AGXT, AGXT2, AHSG, AHSP, AKR1B1, AKR1D1, ALAS2, ALB, ALDH1L1, ALDOB, ALKAL1, ALX1, ALX3, AMBP, AMELX, AMER2, AMER3, AMY1A, ANGPT4, ANGPTL3, ANGPTL8, ANKRD1, ANKRD30A, ANKRD30BL, ANKRD33, ANKRD34C, AOX1, APC2, APCDD1L, APCS, APOA1, APOA2, APOA4, APOA5, APOB, APOBEC2, APOC3, APOF, APOH, AQP4, ARG1, ARL14EPL, ARPP21, ARSL, ASB14, ASB4, ASGR1, ASGR2, ASPG, ASPNAT, ASTN1, ATCAY, ATP12A, ATP13A5, ATP1B4, ATP2B3, ATP4A, ATP8A2, AZU1, B3GALT1, B3GAT2, B3GNT6, B4GALNT2, BAAT, BARHL2, BBOX1, BCAN, BCHE, BCL2L15, BEST3, BEX1, BHMT2, BMP10, BMX, BNC1, BOD1L2, BPIFB1, BRS3, BTBD17, C10orf53, C10orf71, C1QL3, C1QL4, C1QTNF9B, C2orf78, C4BPA, C4B_2, C5orf52, C5orf58, C6, C7, C7orf33, C8A, C8B, C8G, C9, CA1, CA4, CA5A, CA6, CABS1, CACNA1A, CACNA1B, CACNA1E, CACNA1G, CACNA1S, CACNA2D2, CACNG5, CACNG7, CADM2, CALB1, CALB2, CAMKV, CARD18, CASR, CCBE1, CCDC175, CCDC190, CCDC54, CCKBR, CCL14, CCL16, CCL21, CD5L, CDC20B, CDH15, CDH16, CDH17, CDH20, CDH7, CDHR1, CDHR2, CDHR5, CDSN, CDX1, CEACAM20, CEACAM7, CEACAM8, CELA3B, CELF3, CERKL, CFAP100, CFAP107, CFAP126, CFAP221, CFHR1, CFHR2, CFHR3, CFHR4, CFHR5, CGA, CHAD, CHAT, CHGA, CHRNA1, CHRNA2, CHRNA3, CHRNB2, CHRNB4, CIB4, CIDEA, CKM, CLCA1, CLDN18, CLDN2, CLDN22, CLDN24, CLDN8, CLEC1B, CLEC2A, CLEC3A, CLEC4G, CLEC4M, CLIC5, CLRN1, CLRN3, CNBD1, CNDP1, CNIH2, CNMD, CNPY1, CNR1, CNTN2, CNTNAP2, COL11A2, COL25A1, COL26A1, COL2A1, CP, CPA1, CPA4, CPB1, CPB2, CPLX2, CPLX3, CPLX4, CPN1, CPN2, CPS1, CRABP1, CRCT1, CREB3L3, CRH, CRHBP, CRHR1, CRHR2, CRIPTO, CRISP1, CRLF1, CRMP1, CRNN, CRP, CRTAC1, CRYGD, CSH2, CSMD3, CSN2, CSN3, CSRP3, CTNNA2, CTXN2, CTXND1, CUX2, CXCL9, CYLC1, CYLC2, CYP17A1, CYP19A1, CYP1A2, CYP2A6, CYP2A7, CYP2C8, CYP2E1, CYP2F1, CYP3A4, CYP4A11, CYP4A22, CYP8B1, DAO, DAW1, DAZ2, DAZL, DBH, DBX1, DCX, DDC, DDX25, DEFA3, DEFA4, DEFA5, DEFA6, DEFB116, DHRS7C, DIPK1C, DLK1, DLL3, DMBT1, DMGDH, DMRT1, DNASE1L3, DNER, DNMT3L, DNTT, DOC2A, DPF1, DPPA3, DPYS, DPYSL5, DRD2, DRGX, DSC3, DSG1, DSG4, DSTNP4, DUOXA2, DYTN, EFCAB3, ELANE, ELAPOR1, ELAVL2, ELAVL3, ELAVL4, EMILIN3, EN2, ENAM, ENPP3, EPB42, EPCIP, EPGN, EPHA5, EPHA6, ERVFRD-1, ERVW-1, ESPNL, ESX1, ETNPPL, EYS, EZHIP, F11, F12, F13B, F2, F5, F7, F9, FABP1, FAM133A, FAM135B, FAM151A, FAM9A, FAM9B, FAT3, FBN3, FBP2, FCAMR, FCER2, FCN2, FCN3, FEZF2, FGA, FGB, FGF23, FGF9, FGFBP1, FGG, FGL1, FLG2, FLRT1, FOXG1, FOXI1, FOXI2, FOXN4, FREM2, FSD1, FSHR, FSTL5, FTCD, FXYD2, FYB2, G6PC1, GAB4, GABRA1, GABRA3, GABRA6, GABRB2, GABRG1, GABRP, GAD2, GAGE12H, GAL3ST1, GALNT15, GALNT9, GALR1, GBP7, GBX1, GC, GCG, GCGR, GCM1, GDAP1L1, GDF2, GDF5, GDPD4, GFAP, GFI1B, GFY, GHRHR, GIMD1, GJA10, GJA8, GJD2, GLP1R, GLRA1, GLYAT, GLYATL1, GNG4, GNMT, GOLGA6L6, GP2, GPA33, GPC3, GPC5, GPR12, GPR50, GRIA2, GRID2, GRIK1, GRIK2, GRIK4, GRIN2A, GRIN2B, GRIN3A, GRM6, GRP, GSG1, GSG1L, GSTA1, GSTA2, GUCA1C, GUCY2C, GYS2, H2BC1, HAMP, HAO1, HAO2, HAPLN1, HAVCR1, HBD, HBG1, HBG2, HBM, HCN1, HELT, HEPACAM2, HES6, HHATL, HIF3A, HJV, HMX2, HMX3, HNF1A, HNF4A, HORMAD2, HOXB9, HP, HPCA, HPD, HPN, HPR, HPX, HRG, HRNR, HS3ST4, HSD17B1, HSD17B13, HSFY1, HSFY2, HSPB3, HSPB6, HTN1, HTR1E, HTR3C, HTR3E, IFIT1B, IFNA10, IFNA13, IFNA21, IFNA4, IFNA7, IFNG, IGFALS, IGFBP1, IGFL3, IGFN1, IGLL1, IGSF10, IL11, IL13RA2, IL17A, IL17RB, IL17REL, IL20, IL20RB, IL33R, IL36A, IL36G, IL5RA, IMPG1, INHBC, INSM2, INSRR, IQCJ, IQCJ-SCHIP1, IRX1, IRX6, ISX, ITIH1, ITIH2, ITIH3, ITIH4, ITPRID1, JAKMIP2, KANK4, KCNA4, KCNB2, KCNC1, KCNF1, KCNH6, KCNIP4, KCNJ1, KCNJ16, KCNJ4, KCNJ6, KCNQ2, KCNU1, KCTD8, KDM4E, KERA, KIF12, KIF19, KIF1A, KIR2DL1, KIR2DL3, KIR2DS2, KIR3DL1, KIRREL3, KLHL1, KLHL40, KLHL41, KLK10, KLK11, KLK12, KLK13, KLK2, KLK3, KLK4, KLK5, KLRC2, KLRC3, KNDC1, KNG1, KRT1, KRT16, KRT2, KRT24, KRT25, KRT27, KRT33B, KRT5, KRT6B, KRT6C, KRT71, KRT72, KRT74, KRT77, KRT78, KRT79, KRT81, KRT84, KRT9, KRTAP19-3, KRTAP19-4, KRTAP19-5, KRTAP3-2, KRTAP9-4, KRTDAP, L1CAM, L1TD1, LAIR2, LBP, LCE2B, LCE2C, LCN10, LECT2, LEFTY1, LEP, LGALS14, LGALS16, LGALS7, LGALS7B, LGALS9C, LGI1, LHFPL3, LHX2, LHX3, LHX4, LHX9, LIN28A, LIPF, LMNTD1, LMOD2, LMOD3, LOC102724971, LRP2, LRRC19, LRRC31, LRRC3B, LRRC74B, LRRN3, LRRN4, LRRTM3, LRTM1, LTF, LY6G6D, LY6H, LYPD2, MAEL, MAGEA4, MAGEB2, MAGEB4, MAGEC1, MAGEC2, MAP1LC3C, MAP3K15, MAP7D2, MAS1, MASP2, MAST1, MAT1A, MB, MBL2, MC4R, MDGA2, MEDAG, MEGF11, MEP1B, MGARP, MGAT5B, MIA2, MIOX, MKX, MLIP, MMD2, MMP10, MMP7, MMRN1, MOGAT1, MOGAT3, MORC1, MORN3, MRGPRX3, MROH5, MS4A10, MS4A8, MSMP, MSX1, MT1A, MT1B, MT1M, MTMR7, MTNR1B, MTTP, MTUS2, MUC12, MUC13, MUC15, MUC17, MUC19, MUC2, MUC3A, MUC5AC, MUC7, MUCL1, MUCL3, MYBL2, MYBPC2, MYBPH, MYBPHL, MYF5, MYF6, MYH1, MYH15, MYH2, MYH4, MYH6, MYL11, MYL2, MYLK3, MYO1A, MYOM3, MYOT, MYOZ1, MYOZ2, MYPN, MYT1L, NAA11, NAPSA, NAT8, NCAN, NDST3, NDST4, NEB, NECAB1, NEUROD1, NEUROD4, NEUROD6, NEUROG2, NHLH1, NKAIN1, NKAIN4, NKX2-2, NKX2-4, NKX2-8, NLRP11, NLRP13, NLRP4, NLRP7, NMRK2, NOL4, NOS1, NOS2, NOTO, NPHS1, NPHS2, NPPA, NPSR1, NPW, NPY, NPY2R, NPY4R, NR1I2, NR1I3, NRAP, NRCAM, NRG1, NRSN1, NRXN1, NTRK1, NTRK2, NTS, NUTM1, NWD1, NXF3, NXPE1, NXPE4, NXPH2, OBP2B, OC90, OCA2, ODAD2, ODAM, OIT3, OLFM1, OLFM3, OLFM4, OLIG1, ONECUT1, OPRD1, OR10AD1, OR10G8, OR10G9, OR10S1, OR13H1, OR1E1, OR1S1, OR2L13, OR2M2, OR2M3, OR2M4, OR2M5, OR2T10, OR2T33, OR3A1, OR3A2, OR4A47, OR4D5, OR4F5, OR51A7, OR51E2, OR51F2, OR51T1, OR52E6, OR52E8, OR5AU1, OR5B12, OR5B2, OR5H14, OR5H15, OR5H2, OR5H6, OR5V1, OR6K3, OR6K6, OR6N1, OR6N2, OR6Q1, OR6X1, OR7A10, OR8A1, OR8D4, OR9Q1, OR9Q2, ORM1, ORM2, OTC, OTX2, PABPN1L, PAGE1, PAGE2B, PAGE4, PAGE5, PAH, PANX3, PATE4, PAX2, PAX3, PAX8, PCDH11X, PCK1, PCSK2, PEBP4, PEX5L, PGLYRP2, PHACTR3, PHF21B, PI3, PIANP, PIPOX, PIRT, PKD1L2, PKD2L1, PKLR, PLA2G12B, PLA2G1B, PLA2G2A, PLA2G3, PLA2G4B, PLA2G4E, PLCD4, PLCZ1, PLD5, PLEKHG4B, PLG, PLGLB2, PNLIPRP2, PON1, POTEA, POTEJ, POTEM, POU1F1, POU2AF2, POU2F3, POU3F2, POU4F2, PPBP, PPM1E, PPP1R17, PPP1R27, PPP1R3A, PRAC1, PRAME, PRAMEF15, PRAMEF19, PRAP1, PRDM12, PRDM13, PRG4, PRH2, PRKAG3, PRL, PRLR, PROC, PRODH2, PROKR2, PROZ, PRR27, PRSS1, PRSS2, PRSS58, PRTN3, PSD2, PSG1, PSG2, PSG3, PSG6, PSG9, PTPRZ1, PTX4, RAB3IP, RAB44, RAG2, RALYL, RBFOX1, RBM46, RDH16, REDIC1, REG1A, REG3A, REG3G, REG4, RELN, REN, RFPL4B, RFX6, RGR, RGS13, RHBDL3, RIMBP3B, RIT2, RNF17, RPTN, RS1, RTBDN, RTL9, RTP3, RXFP2, RXRG, S100A1, S100A3, S100A7, S100A7A, S100G, SAA1, SAA2, SAA4, SALL1, SATL1, SBK2, SCG3, SCGB1A1, SCGB1D4, SCGB2A2, SCGB3A1, SCGB3A2, SCGN, SCHIP1, SCML2, SCN10A, SCN1A, SCRT1, SCRT2, SCTR, SDR16C5, SELENOV, SEMG1, SEMG2, SERPINA1, SERPINA10, SERPINA11, SERPINA3, SERPINA4, SERPINA5, SERPINA6, SERPINA7, SERPINB10, SERPINB11, SERPINB12, SERPINB13, SERPINB3, SERPINC1, SERPIND1, SERPINF2, SERTM1, SEZ6, SFTPA1, SFTPA2, SFTPB, SFTPC, SFTPD, SH2D5, SH2D6, SHD, SHISA3, SHISA6, SIAH3, SIX6, SLC10A2, SLC10A4, SLC10A6, SLC12A1, SLC13A1, SLC13A5, SLC17A1, SLC17A2, SLC17A3, SLC17A6, SLC17A8, SLC18A1, SLC18A3, SLC1A7, SLC22A1, SLC22A10, SLC22A12, SLC22A2, SLC22A25, SLC22A3, SLC22A7, SLC22A9, SLC24A4, SLC25A47, SLC25A48, SLC26A9, SLC28A2, SLC2A2, SLC34A1, SLC34A2, SLC35D3, SLC38A11, SLC38A3, SLC39A5, SLC3A1, SLC47A2, SLC4A1, SLC51B, SLC5A10, SLC5A11, SLC5A2, SLC6A15, SLC6A19, SLC7A3, SLC8A2, SLC9A3, SLCO1B1, SLCO1B3, SLITRK2, SLITRK5, SLN, SLURP1, SMCP, SMIM18, SMLR1, SMR3B, SOST, SOSTDC1, SOX14, SOX7, SPANXB1, SPATA16, SPATA19, SPATA22, SPATA31A1, SPATA31C2, SPATA46, SPEM2, SPINK2, SPINK4, SPMAP2, SPMIP2, SPMIP3, SPP2, SPRR2A, SPRR2B, SPRR2F, SRARP, SRRM4, SRY, SST, SSTR2, SSX5, ST18, ST8SIA2, ST8SIA3, STAB2, STAC2, STATH, STMN4, STOML3, SULT1E1, SUSD2, SV2C, SVOP, SYCE1, SYCP1, SYNPO2L, SYNPR, SYP, SYT2, SYT4, SYT6, TAGLN3, TARP, TAS1R1, TAT, TBATA, TBC1D3B, TBR1, TBX10, TCAP, TCEAL2, TCEAL5, TCEAL6, TCF23, TCN1, TCP11X1, TCP11X2, TF, TFAP2B, TFF1, TFF3, TGM1, TGM3, THEM5, TLCD3B, TM4SF5, TMCO5A, TMEFF1, TMEFF2, TMEM145, TMEM151B, TMEM196, TMEM212, TMEM213, TMEM252, TMEM72, TMEM82, TMPRSS11A, TMPRSS11B, TMPRSS11D, TMPRSS15, TMPRSS3, TMPRSS5, TMPRSS6, TMSB15A, TNNC2, TNNI1, TNNT3, TRDN, TRH, TRHR, TRIM10, TRIM15, TRIM48, TRIM49, TRIM49C, TRIM54, TRIM71, TRPM5, TRPM8, TSPY1, TSPY2, TSPY3, TSPYL6, TTBK1, TTC29, TTC36, TTN, TUBA3C, TUBB2B, TUBB4A, UCHL1, UGT2B10, UGT2B4, UGT2B7, UGT3A1, UGT3A2, UNC45B, UNC5A, UNC79, UNC80, UNC93A, UPB1, UROC1, USP17L1, VCX3A, VCY1B, VIL1, VNN1, VSIG1, VSNL1, VSTM2A, VSTM2L, VTN, WDR87, WFDC12, WFDC3, WFDC5, WFDC6, WFDC8, WIF1, XAGE3, XIRP2, XKR7, YEATS4, ZDHHC22, ZFP57, ZIC4, ZIM3, ZMAT4, ZNF679, ZNF804A, ZPBP
